Source: Rummagene, which extracts columns of genes from supplementary tables. Genes are given as human symbols even where the study used another organism, and not in the table's order.

Genes (59): HERC4, DNAJB4, RRP15, ME1, MBNL2, IFT56, DOCK5, B4GALT4, MTMR2, ACSL1, ARL14, ITGA6, PRKD3, SLC36A4, ABCG2, OSMR, SLC7A11, ITGA2, PDK1, ASPH, ADAT2, PRNP, CCDC47, ZNF93, AREG, MNS1, LMO7, TTLL7, IL6ST, NFXL1, SCML1, ADAM9, PHLDA1, ARHGAP21, BRWD3, ITGB1, INTU, ZC3H12C, FAM169A, GXYLT1, LMLN, TFRC, JAZF1, ZNF229, PRKACB, LAMA3, ERO1A, C1GALT1, NUP43, BTC, LGALS8, ADAM23, FRK, ATP11C, ZNF286A, ZNF829, CLMP, HS6ST2, CTNNAL1
Column: 13058_2015_579_MOESM3_ESM.xlsx-60_target_genes-GeneSymbol

Paper: PMC4453053
